Source: Rummagene, which extracts columns of genes from supplementary tables. Genes are given as human symbols even where the study used another organism, and not in the table's order.

Genes (12): ADAM12, COL1A1, COL3A1, COL5A2, COL6A3, LAMA1, LOX, LOXL1, LOXL2, PLOD1, TLL2, VEGFA
Column: 13018_2024_Article_5175.nxml-Table_4-Gene_name

Genes (170): A2M, ABHD12, ACKR1, ACSS3, ADAM12, ADAMTS14, AHR, ANO1, APOE, ARHGAP1, ARID2, ARL4C, AXDND1, B3GLCT, BCL10, C12orf75, C16orf54, C1QA, C1QB, CA12, CACNA1A, CADM4, CALCRL, CAMK2N1, CCL18, CCL3, CCNB2, CD74, CDADC1, CDNF, CEMIP, CEP192, CFD, CFH, CFI, CMIP, COL1A1, COL3A1, COL5A2, COL6A3, CPA3, CPE, CRISPLD2, CSN1S1, CTHRC1, CYP1B1, DCHS1, DEFA3, DEFA4, DNASE1L3, DTYMK, EFEMP1, EGR1, ERN2, EZH2, FAP, FIBIN, FNBP4, FOSL1, FUT4, FZD4, GABBR2, GCGR, GIMAP1, GJA1, GLIS1, GOLT1B, GPR34, GZMA, HEY1, HJURP, HLA-DRA, HLA-DRB5, HMCN1, IGDCC4, IGLL5, IL11, IRF8, ITGB1, ITM2A, KCNK2, KDM6B, KLF2, LAMA1, LBP, LOX, LOXL1, LOXL2, LPL, LTF, MACROH2A2, MAFB, MATCAP1, MDK, MGST2, MRI1, MT-ND3, MTHFD2, MYLK4, NARF, NHSL3, NMNAT2, NPC1, NPY1R, NR2F2, NR4A1, NT5DC2, NXPH1, NXPH4, OGT, PARM1, PECAM1, PIM1, PLA2G2A, PLOD1, PLXNA1, PNMA8A, POLH, POSTN, PPP2R3A, PRG4, RABIF, RAD54L, RFX8, RGS3, RGS5, RHOT2, ROPN1L, RTL4, S100A2, S100A8, S100A9, S1PR1, SELENOP, SGK2, SLC17A9, SLC43A2, SOCS5, SOHLH2, SOX11, SPARCL1, SPON2, SPTLC2, SRGN, SS18L1, STX1A, SYN1, SYVN1, TAF13, TAF4B, TATDN2, TFPI, TLL2, TMEM176A, TMEM176B, TMEM200A, TMEM259, TNFRSF10D, TNFRSF12A, TRMT6, TSPAN7, TYMS, UAP1L1, UBE2C, ULK3, UNK, VEGFA, WDR41, ZNF469, ZNF699
Column: 13018_2024_5175_MOESM1_ESM.xlsx-Stab_2-Unnamed_6

Genes (110): ACTA2, ADAM12, AIF1, APOE, BGN, C1QA, CCL2, CCL3, CCL4, CCN2, CCR1, CD163, CD4, CD68, CD74, CD86, CLEC7A, COL12A1, COL15A1, COL18A1, COL1A1, COL1A2, COL2A1, COL3A1, COL4A1, COL4A2, COL5A1, COL5A2, COL6A1, COL6A2, COL6A3, COL8A1, COL8A2, CSF1, CSF1R, CTSS, CXCL12, DCN, EGFR, EPRS1, FBLN1, FBN1, FCER1G, FCGR2B, FCGR3A, FGF10, FGF2, FGF7, FMOD, FN1, GAPDH, HSPG2, IGF1, IL10RA, ITGAM, ITGB1, ITGB2, JUN, LAMA1, LAMC1, LOX, LOXL1, LOXL2, LTBP2, LUM, MMP2, MMP3, MRNIP, MRPL13, MRPL2, MRPL22, P4HA1, P4HA2, P4HA3, P4HB, PCOLCE, PDGFRB, PLAU, PLOD1, PLOD2, PTPRC, RPL17, RPL27, RPL27A, RPL28, RPL36A, RPL38, RPL39, RPS10, RPS15A, RPS19, RPS27, RPS29, RPS3, RPSA, SERPINE1, SIL1, SPARC, SPI1, TAGLN, TGFB3, TGFBI, TGFBR1, THBS1, TIMP3, TLL2, TLR2, TLR4, TYROBP, VEGFA
Column: 13018_2024_5175_MOESM1_ESM.xlsx-Stab_4-Unnamed_2

Paper: PMC11515729
